Paper: PMC12866826
Source: Rummagene, which extracts columns of genes from supplementary tables. Genes are given as human symbols even where the study used another organism, and not in the table's order.

Column: ADVS-13-e16789-s001.docx-0-GTRD_database
Genes (469): VDR, KAT7, SREBF2, CBX3, LARP7, ASCL1, TFAP4, ZNF792, CDK12, CPSF3, TCF3, KDM4A, TCF4, SFMBT1, MAZ, ORC2, KLF9, TOP1, ETV2, HOMEZ, TFAP2C, ZNF121, ZNF395, STAG2, MBD2, JUN, NR2C2, ZMYM3, ZIC2, NR2F6, SUZ12, RARG, ZNF341, NFIL3, NKX2-1, SOX5, IRF4, VEZF1, SMC1A, PMEPA1, ELF1, PGR, ZFP36, USP7, BRD4, ESRRA, EGR1, RARA, TP53, ZKSCAN1, SUMO1, NEUROD1, BAP1, RING1, RFX5, BRD7, MBD3, CBX6, ZNF554, EED, PHF6, MYB, ERG, CEBPB, ZBTB48, SLC30A9, DACH1, HDGFL2, NCOA1, SIRT1, SREBF1, PRMT1, PTBP1, SETDB1, KLF4, RAD21, THAP11, NSD2, TCF12, LYL1, ZNF366, ZFX, ATF2, TAF1, RUNX1T1, OR2M7, TAF7, CTCFL, BRD9, TRIM22, LDB1, NFKB1, LEF1, U2AF2, RBM25, U2AF1, H2AZ1, NELFE, ZNF148, CHD4, ZFP64, PHF5A, RBM14, DMC1, SMC3, SP1, EOMES, SRSF7, CXXC4, BRCA1, KAT8, PRDM9, CCNT2, CAT, TRIM24, IKZF1, ZNF263, AFF4, TP63, ZNF444, TLE3, ZBTB25, CEBPG, PBX1, MSC, HIF1A, CHD2, HOXC9, SOX13, TET2, CTBP2, CRTC2, KLF17, HIRA, HNF4A, TWIST1, OLIG2, DCP1A, RXRA, KMT2B, HMGN3, MYRF, GLIS1, EP300, YY1, ETV1, CUL4A, PEX2, KLF5, TCF7L2, MBD4, CBX5, ZNF652, UPF1, TBP, ATF3, MTOR, ZNF143, FOS, ATF7, E2F4, SCRT1, RORC, E2F1, ZSCAN22, SCML2, ELL2, GTF2F1, PPARG, PBX4, RBFOX2, LMO1, TRIM28, CENPA, DTL, GABPA, E2F6, NRF1, FLI1, RCOR1, GFI1, ZNF614, EGR2, PCF11, HNF4G, ELK4, TRPS1, CBFA2T3, BMAL1, CTBP1, SAP30, EZH2, GATAD2B, BCL6, ZBTB42, DPF2, FOXA1, BMI1, ZBTB33, MAF, GABPB1, SPI1, PTEN, SMAD1, ZHX2, RCOR2, EBF1, MAFF, CDKN1B, MAX, ZNF680, RUNX2, ZNF644, INTS11, ZMYND8, NFKB2, FOXP1, NBN, SIRT6, NONO, HIF3A, TBL1XR1, NR2F1, CLOCK, MITF, KDM5A, ZC3H11A, SFPQ, RBPJ, JMJD6, HDGFL3, ZKSCAN8, STAT5B, AGO1, RBAK, USF2, OTX2, RAG2, AFF1, ZNF35, PRDM14, ETS1, BDP1, ZNF280A, FOXM1, KLF1, HNRNPLL, ZFP1, BICRA, KDM6A, RXRB, ZNF384, ZBTB2, SUPT6H, NEUROG2, ZNF574, MTA2, SCRT2, ZNF22, BCL3, RFXANK, NCAPH2, RB1, AHR, MYCN, MBL2, SMAD3, SRCAP, MECP2, HNRNPL, CTCF, ZBTB20, FUS, E2F8, HCFC1, ZNF16, EGR3, ME3, BHLHE40, GATA1, WT1, POU5F1, ZIC5, NFKBIZ, MIER3, ZNF654, YAP1, ILF3, AGO2, JUNB, ARID1A, ERCC6, AR, FIP1L1, NFE2, PAX5, FOXH1, DEK, HNRNPK, CDK9, SMARCA4, KDM2B, CHD7, MYOD1, PCBP1, GATAD2A, GATA4, NFE2L2, APP, HDAC3, SP140, RNF2, STAT3, MXD3, ZBTB40, MLXIP, TCF21, ZSCAN9, HNRNPH1, CREBBP, MYC, SAP130, PCBP2, DNMT3B, ELK3, NOTCH1, FOXO1, SSU72, HOXB8, STAG1, STAT1, RBBP5, CDK2, IKZF3, TEAD4, MYBL2, ZNF467, SUPT5H, MYOG, FOXA2, ETV5, SKI, MEN1, EBF3, PHF8, SAFB, KDM1A, THRB, SIN3B, PRPF4, SRSF3, KDM6B, ESR1, CCAR2, RELA, RBM22, GATA2, ZC3H8, ARID4B, BATF, HMGXB4, HDAC1, SP4, ZBTB8A, CNOT3, STAT5A, OSR2, MED12, CREB1, ELF3, MCM7, GATAD1, KLF16, HNRNPC, TARDBP, SSRP1, SOX6, TP53BP1, GATA3, ARNT, RBBP4, NCOR1, ZEB1, TEAD1, BCHE, SOX8, KMT2C, RUNX3, NFYA, ZBTB7A, SP2, SIN3A, SMAD4, FANCD2, HOXB6, UBTF, SP7, CDK8, HEXIM1, GRHL2, ZBTB14, ZNF48, EHF, BCL11A, USF1, MUC22, ARID2, BCL11B, KDM5B, HDAC2, SMARCB1, NR2F2, FXR1, TAF15, TCF7L1, RBM39, TEAD3, CDX2, TAL1, GRHL3, NCOR2, ZGPAT, XRCC5, SMAD2, POU2AF1, REST, NUP98, ZNF770, HMG20B, NR3C1, PRDM10, IRF2, BRD2, SP5, HEY1, ZSCAN5A, GATA6, JUND, BRD3, SS18, EP400, KDM3A, PRDM11, SOX4, GTF3C2, SMARCC1, MECOM, CBX1, GTF3C5, SRF, ZNF664, ZNF511, SNAI2, RELB, CREM, ZBTB26, LEO1, ZNF639, FOXA3, TBX21, PAX2, SUMO2, KMT2A, KLF6, OGG1, CEBPA, CDK7, RUNX1, MED26

Column: ADVS-13-e16789-s001.docx-0-JASPAR_database
Genes (72): GABPA, FOXO3, PLAG1, MEF2A, ESR1, NR4A2, TBXT, NR3C1, HOXA5, FOXF2, NKX3-1, HNF4A, ZEB1, REST, JUN, SOX9, PBX1, SOX10, FOXI1, NHLH1, ETS1, NFIL3, CEBPA, RELA, SRY, NFATC2, NFYA, MAX, GATA3, TFAP2A, TEAD1, IRF1, ELF5, REL, FEV, IRF2, BRCA1, FOXD1, NFIC, YY1, ELK4, E2F1, SPIB, ARID3A, NFE2L2, STAT1, RREB1, NFKB1, NR2F1, TBP, GATA2, PPARG, FOXA1, EBF1, ZNF354C, HLF, ESR2, INSM1, FOXC1, HNF1A, ELK1, HNF1B, SRF, FOXL1, USF1, SP1, CREB1, RUNX1, CTCF, SPI1, HINFP, TP53

Column: ADVS-13-e16789-s001.docx-0-HumanTFDB_database
Genes (469): GFI1B, FUBP1, HIRA, POLR2A, SPI1, PAX3, ELF2, HOXA9, EOMES, E2F8, REPIN1, NR2F1, ATF2, KLF11, MAFA, CTF1, HDAC3, BMI1, FOXO4, ZBTB17, PBX3, CXXC1, ZBTB7B, RBCK1, ZBTB33, SIX5, PBX1, LTF, VDR, FOXD3, RUNX1T1, MNX1, ZBTB4, CTCFL, MYOG, ASCL2, ZNF423, MYC, DDX5, ZNF274, BTAF1, KLF8, ZNF350, SREBF2, LEF1, RARB, NRIP1, GTF2I, ZNF76, COL11A2, HOXA3, FLI1, BRD3, TP53, RFX2, SOX17, THAP1, POU4F2, GATA2, RAC3, EGLN2, NFIC, TOP1, HNF1B, TCF4, RFX1, FOXP3, BACH1, FOXO1, TCF3, EWSR1, RBL2, SP3, GATA1, JUN, MYF6, KLF3, NR2C1, SNAI2, AIRE, TCF12, BRF1, ATF6, STAG1, CAMTA2, HOXA7, ETS1, HNF4G, JMJD6, EP300, SP2, KLF6, HIC1, TFAP2C, ARRB1, NKX2-5, MRE11, ELSPBP1, RCOR1, IRF5, CREM, FOXK1, NRF1, NOBOX, SP4, NANOG, TRIM28, PRDM14, BRD7, NFAT5, ZNF92, GATA4, PRDM1, ZNF148, ESRRG, CEBPA, POU6F1, TTF2, GUCY2D, SOX4, GTF2B, STAT5B, HSF1, NR3C1, FOXH1, PALB2, ESR2, EPOP, NKX2-1, BRD2, NFKB1, KDM5B, PTEN, BCOR, NOTCH1, GABPA, NEUROD1, POU5F1, RNF2, E2F5, STAT2, THRA, MZF1, STAT3, ESR1, E2F3, IL6, HES1, FOXJ3, NFATC4, HDAC2, NFYB, CDX2, SUZ12, HESX1, GLI2, TBL1X, SMAD4, ELF1, ZNF280D, MEF2C, FOS, GLIS3, SREBF1, PLAGL1, EHF, E2F4, JUND, KLF1, STAT1, MYH11, KLF13, ICE2, EED, FGF9, PPARG, RXRG, PTF1A, ZEB1, FOXP2, CTBP2, HAND2, ZBTB7A, KLF4, SOX10, SETDB1, LMO2, CIITA, ELK1, BACH2, ZBTB18, POLR3A, MITF, NR1I3, PCGF2, MEF2A, RUNX2, MED1, HOXC6, LMNB1, SPIB, MYB, HOXA6, PPARA, IRF9, TAL1, PDX1, BHLHE41, ARNT2, PATZ1, SALL4, RFX5, UBTF, DLX3, SUMO1, TBX2, NR5A2, THRB, ZNF250, IRF3, CREB1, TBX5, NR2F2, ZIC2, GLI3, MSX2, BRD4, CBFB, GRHL3, E2F1, ELK3, STAT5A, ZNF384, NR4A1, VSX2, PLAG1, IKZF1, BCL3, ZKSCAN1, USF1, ICE1, TFAP2D, ESRRA, BPTF, RELA, MAFB, HOXC4, MAZ, FOXA2, MBD3, FOXC1, KAT8, TAF1, GTF3C2, KLF15, ZNF711, NR0B1, RXRA, TFAP4, YY1, ZIC1, LYL1, E2F7, TAF3, AR, ERG, RFX3, SAP30, ETS2, EGR2, MAX, TEF, IRF8, FOXA3, INSM1, TBXT, FOXO3, HDAC1, OTX2, FOXP1, CASP8AP2, SMARCA4, HNF4A, HOXB7, ASCL1, MYBL2, TBL1XR1, ZFX, EPAS1, HOXB4, ZC3H8, CDX1, TGIF1, DMRT3, BCL6, FOXM1, SP1, SMAD1, THAP11, OTX1, IRF4, KLF5, ZBED6, ISL1, PML, SIN3A, CEBPB, MAFK, ELL2, RB1, EGR4, STAT6, EBF1, HSF2, GMEB2, ETV7, NF1, TLX1, ARNT, ERMAP, FOXG1, DBP, NHLH1, MEIS1, NFATC1, RAD21, TCF21, REL, USF2, HAND1, EZH2, ZNF219, RUNX1, FOXA1, TEAD4, ZIC3, SRF, E2F6, TFAP2B, PAX5, GLI1, ZNF217, ZNF589, POU3F1, KAT5, HOXC5, SOX18, RBPJ, GLYR1, DEAF1, SRC, NR2C2, ETV4, HEY1, LIN9, SMAD2, FOSL1, RUNX3, CBX4, TEAD2, GTF3A, CENPA, KAT2B, ETV3, TP63, CTCF, NSD2, ZNF263, PRAME, NIPBL, ZFP42, GATA3, TBP, HCFC1, FOXF1, CBX3, PPARGC1A, HLTF, TP73, CBX1, ELF3, RARG, HNF1A, VEZF1, SOX2, REST, WT1, ETV5, TFAP2A, PGR, BDP1, PAX6, CDK7, NCOR1, MTF1, TBX3, NFE2, KDM1A, ORC1, MTA3, PLAU, CDK8, PURA, NR1I2, CLOCK, PITX1, SMC3, BCL11A, DUX4, XBP1, NFYA, SMC1A, LHX2, POU2F1, ZBTB10, HDAC6, GFI1, EZH1, SUMO2, KMT2A, TCF7L2, TFDP1, CHD1, SMAD3, PHF8, HIF1A, RARA, NFE2L2, SNAI1, MLXIPL, BRCA1, MECP2, BMAL1, MYOD1, PRKDC, PIAS1, ETV1, E2F2, HEY2, IRF1, CREBBP, TWIST1, SRY, NFIX, NCOR2, NR2E3, SOAT1, EGR3, POU2F2, BHLHE40, EGR1, RREB1, FOSL2, STAT4, ATF3, KDM5A, TRIM24, IRF2, BARX2, POU1F1, CDK9, TTF1, TEAD1, KLF9, DMRTA1, NFKB2, ARID3A, ZNF143, MXI1

Column: ADVS-13-e16789-s001.docx-0-Common_transcription_factors
Genes (35): GATA2, GATA3, STAT1, EBF1, HNF4A, NFE2L2, TEAD1, RUNX1, BRCA1, NR2F1, TBP, CEBPA, CREB1, PPARG, RELA, CTCF, MAX, ZEB1, GABPA, NR3C1, SP1, ETS1, REST, USF1, YY1, FOXA1, NFYA, TP53, IRF2, NFKB1, PBX1, SPI1, SRF, ESR1, E2F1
